Paper: PMC10515874
Gene lists read by software from the paper's tables and supplementary files (Rummagene). Names were converted to human gene symbols, whatever the organism studied; row order is not kept.

Column: media-12.xlsx-Data_4b_ChIPseq_trophozoite_pea-Unnamed_13
Caption: coding region of the Pfmorc locus (PF3D7_1468100) in an NF54 line 40 (Fig. 1a, **Sup. data 1**)  Supplementary data 1. PfMORC plasmid constructs to generate transgenic lines. All constructs were performed through listed primers, restriction sites and gRNAs.Supplementary data 2. Mapped Whole Genome sequencing results of PfMORC transfectants.Supplementary data 3. (a) Proteins identified by MudPIT analysis after MORC-HA immunoprecipitation. PfMORC (PF3D7_1468100) is highlighted in yellow and significantly purified proteins are in red. The filters used are QPROT log2 fold change > 2 and Z statistic > 5. Detailed protein list is provided in an additional sheet. (b) Raw data showing proteins identified by MudPIT analysis after PfMORC-HA immunoprecipitation.Supplementary data 4. Peak calling result of PfMORC ChIP-seq. Results obtained at (a) ring stages (b) trophozoite stages and (c) schizont stages of cell progression.Supplementary data 5. Parasite Survival Assay illustrating effect of PfMORC down-regulation on parasites at ring stage (top) or trophozoite stage (bottom) cell cycle. Experiments were conducted in triplicates with parasitemia quantified via Relative Fluorescence Units (RFUs) obtained by SYBR green assay for each time point. Significance derived through 2-way ANOVA.Supplementary data 6. (a) RNA-seq read counts of PfMORC at 24 and 36 hours. DEseq2 analysis of differentially expressed genes of PfMORC at (b) 24 hours and (c) 36 hrs
Genes (18): GAK, PARK7, EXOSC4, GATB, HDAC1, HMGB1, PDCD11, PSMD14, RPLP1, GOT1, LYRM4, EIF4A3, RPL37A, TRAPPC3, SPO11, RPS16, POLR2H, DHX36
